Source: Rummagene, which extracts columns of genes from supplementary tables. Genes are given as human symbols even where the study used another organism, and not in the table's order.

Genes (16): FOS, NEU3, CITED2, SPRED2, CYP26B1, ADGRD1, SPRY4, ZBED3, IRS1, DLL4, SCHIP1, EIF4EBP3, RBM14-RBM4, SHROOM3, SPINK5, TMEM164
Column: ijo-55-02-0405.nxml--Gene
Caption: analyzing the DEGs in different groups via a Venn diagram, 16 genes were identified (**Table I**)  Sixteen differentially expressed genes in HCQ and/or BC001-treated BGC823 cellsRBM14-RBM4CITED2NEU3SPINK5SPRED2FOSADGRD1SCHIP1IRS1DLL4CYP26B1SHROOM3SPRY4TMEM164ZBED3EIF4EBP3

Paper: PMC6615922
